Paper: PMC6414508
Source: Rummagene, which extracts columns of genes from supplementary tables. Genes are given as human symbols even where the study used another organism, and not in the table's order.

Column: 41598_2019_40992_MOESM1_ESM.docx-0-Gene_symbol
Caption: from the UniProt database to set up a blood protein exclusion list (Supplementary Table **1**)  Supplementary file
Genes (19): ALB SERPINA1 HBB CP HBE1 TF HBD SPTA1 HBG2 HBA1 TTR PLG ORM2 HBG1 A2M JCHAIN ORM1 HP HBQ1

Column: 41598_2019_Article_40992.nxml--Gene_symbol
Caption: Comparison of protein expression revealed that **2**  Proteins that tended to be differently expressed between abdominal and femoral adipose tissue (p-value < 0.05, q-value > 0.05)POSTNLCP1MYL12BTAGLN2LDHAGSNSOD1TPM4HADHARNH1EEF2ACTBHSP90AA1DDAH2RAD23BHIST1H4AANXA6ANXA2GNAI2UGP2ADH1BCYB5A
Genes (22): DDAH2 HSP90AA1 RNH1 LCP1 MYL12B GNAI2 CYB5A UGP2 HADHA ANXA6 ACTB TPM4 TAGLN2 POSTN GSN SOD1 ADH1B H4C1 RAD23B LDHA EEF2 ANXA2
